Paper: PMC5485926
Gene lists read by software from the paper's tables and supplementary files (Rummagene). Names were converted to human gene symbols, whatever the organism studied; row order is not kept.

Column: ijms-18-00860-s001.docx-1-Gene_Name
Caption: Click here for additional data file
Genes (8): CCNA1 COL6A1 FLT4 FN1 GAPDH INSR MMP2 NID1
